Paper: PMC10593950
Gene lists read by software from the paper's tables and supplementary files (Rummagene). Names were converted to human gene symbols, whatever the organism studied; row order is not kept.

Column: mmc2.xlsx-Axon-gene
Caption: Supplementary Excel File 1
Genes (650): NRG1, INPP5J, EIF4G2, CRH, NPFF, BCAR1, ERC2, MTMR2, ATP7A, PARD3, AP3B1, PRKCB, SACS, KIF20B, NEXN, PRSS12, MAG, IL31RA, GPRIN1, TRAK2, IRX3, SYNJ1, CD2AP, SRI, CPLX3, HIF1A, STMN3, KIF1A, PTK2B, ROBO4, CTTN, NMNAT2, UNC13A, NFASC, NEFH, MYH14, KCNK2, LRIG2, ELAVL4, MTPN, DYNC1H1, SLC5A7, IGF2BP1, ROGDI, RAB3A, UNC13C, DGKI, C1QL1, HSPA8, CHRM1, ABR, CYP17A1, AVIL, NRTN, APP, NGDN, FZD3, UNC5C, APBB1, CTSZ, ALDH1A1, SERPINF1, PRPH, ATAT1, SLC4A10, GSK3A, ALS2, MAP2K4, CNTF, ANK3, RET, TIAM1, AGTPBP1, SCN1A, OPHN1, MAF1, CPNE6, RASGRF1, ALCAM, ZC3H14, NCMAP, CORO1A, PTPRN2, ERMN, OXT, CBL, IGSF9, ADAM21, GHRL, NPTN, GDI1, IGHMBP2, SLC6A3, PLEKHG5, SIRT2, LRRC7, NGFR, TRPV2, SNCA, MAP9, KCNIP3, GJC2, BACE1, BSN, ROR1, NTF3, PCLO, DCC, LDLRAP1, TWF2, CCDC120, AP3M2, MYPN, ATP2B3, CASR, SLC8A2, AP3S2, EPHB1, SLC4A8, KIF13B, KCNAB2, ARMCX3, NECAB2, ANK1, BRSK1, VSTM5, DAG1, PPFIA2, ADCY8, IQCJ-SCHIP1, FLNA, SARM1, PENK, WHRN, TH, SYT5, HSP90AA1, TIAM2, GRM7, DOCK7, DYNLT1, HCN1, TENM2, P2RX4, GRM2, NECTIN1, MAP1A, KCNH1, GPM6A, TRAK1, AP3D1, CCSAP, SEMA3A, CHRNA10, PVALB, OPRM1, TMOD2, MAST1, RAC3, SEMA6A, SEPTIN11, KCNQ2, STX3, GPER1, OPRD1, ADORA2A, BIN1, PARK7, CACNG2, RTN4RL2, GRM3, TAC1, ROBO2, PALS1, YWHAE, SNAPIN, MINK1, KLHL24, RTN4R, KLHL20, COPA, CNTNAP1, TENM3, GIT1, HTR3A, THY1, SLC8A1, SLC1A2, TANC1, SLC18A2, CPLX1, ULK1, LRP8, CDH8, GABRD, COMT, PTPRS, HNRNPR, ATCAY, MME, LRP1, SYT11, ARPC5, PSEN2, SLC18A3, CNTN2, MAP4, PAK1, PRKCG, KCNAB1, LRRC4B, TNFRSF1B, SHTN1, DSCAM, CALCA, KIF3B, RANGAP1, DST, MYOC, CALB2, CNTN4, KIF5C, CNGB1, MICAL1, PACSIN1, SCN8A, TPBG, CA2, PCDHGB1, SCN4A, NECTIN3, SYT1, GABRG2, EXOC8, MAP2, MADD, ACTG1, MYO9A, FLRT3, IQGAP1, AZIN2, ABI1, ARL8B, DLG4, PRKCZ, MAP6, HSBP1, ACTR10, KCNA3, BTBD8, TANC2, DCTN2, REG1A, ZPR1, CALB1, SYT4, ARPC3, SCN3A, ROBO3, NIN, ATG7, ATP1A1, TRIM46, IGF1R, SYBU, FXR1, COBL, TRPM1, TPX2, MYO1D, AP3S1, SLC38A1, BLVRB, SH2D3C, UCN3, CLDN11, TSPOAP1, PTPRN, N4BP3, LAMP5, ACAP3, ADCYAP1, PRKAA1, NTRK2, CRHBP, CLCN3, BLOC1S6, KCNJ11, PRNP, FBXW11, SLC38A7, CNTN6, ZFYVE27, NTS, SYAP1, PPP1R9B, CXADR, NF1, SMURF1, KLC1, KCNA1, CYFIP1, BLOC1S2, HAP1, TPGS1, OLFM1, KCNC3, KCNB1, PLEC, GRIA1, RAP1GAP, EXOC4, GARS1, UNC13B, AUTS2, DSCAML1, AAK1, SPTBN1, NCDN, BASP1, INSR, COPG2, TBC1D24, GLDN, SCN9A, SEPTIN6, ANG, FSCN1, FKBP4, KCNC1, DLG2, STMN4, NRP2, UCHL1, HEPACAM, GABRA2, C4A, RNF40, VSTM2L, SNAP25, HCN3, MAP1B, GAD2, ATP1A3, KIF5B, KIF21A, CDK5R1, DISC1, TIMP2, TGFB2, PREX1, CALCR, CALM1, UHMK1, DDC, CREB1, EVX1, FMR1, MYOT, BLOC1S3, HPCA, ITGA3, CPLX2, HTR2A, DLG1, PPP1R9A, SIGMAR1, FGF13, FXR2, SCN2A, RAB27B, SEPTIN8, AMFR, LRRK2, PTCH1, HTR1B, CPT1C, ABITRAM, SPTBN4, NTRK3, KATNB1, NGF, SMN1, C4B, HDAC6, DVL1, SPAST, ADRA2C, SLC6A1, SCN1B, PAFAH1B1, HOMER1, EXOC6, TSC1, NTRK1, ANXA3, STMN2, MAPK8, FAM168B, SLC2A13, TAOK2, MT3, SCN11A, TRPC5, CTNNA2, NEK3, ATL1, USH2A, TNN, MYCBP2, DTNA, L1CAM, SLC18A1, APBB2, FEZ1, TUBB3, KCNQ3, SPOCK1, KIF1B, ZNF804A, BRSK2, GOT1, DNM3, CABP4, CALY, KIRREL3, TERF2, PCDH9, PHB2, BLOC1S1, PDYN, DNM1, HTT, GLUL, GRIPAP1, KIF21B, ILK, SLC8A3, MAPK1, P2RX3, IL1RAPL1, SPG11, ATP6AP2, NTSR1, KCNA4, RUFY3, DICER1, CAD, EPHB2, TPRG1L, TMEM108, MYO5A, PRKAA2, CRYAB, TUBB4A, STX1A, NGEF, RIN3, AP3B2, NDRG2, ADCY10, EPB41L3, ARL8A, INPP5F, EPS8, CDK5R2, RGS10, OPRK1, SBF2, GRIN1, RHOA, LMTK2, CADM2, ACTBL2, ADNP, SYN1, LRFN3, NFIB, PPT1, STXBP1, SNCG, PRRT2, GNRH1, OTX2, CDKL5, SEPTIN14, DYNLL1, DIP2B, AGBL4, SRCIN1, LLGL1, LMTK3, NRSN1, SLC1A1, ADAM22, MACO1, NTF4, MBP, MAP7, CYTH2, CPEB4, SYP, TULP1, DPYSL3, EXOC7, ACTB, GHRH, CNGA3, SLC38A2, KCNC4, C9orf72, PSEN1, CALM3, INSRR, UNC80, SSH1, GLRA1, USP9X, OPN4, POLG, SYT2, SCN7A, KCNC2, EXOC3, CRMP1, LRRTM1, KCNA2, CTNND1, EPHA5, PNOC, CACNG7, LSM1, SLC32A1, OPA1, MAPK8IP3, TSHZ3, BLOC1S5, CBARP, SCGN, CCN3, CCK, PINK1, GAP43, PALM, FRMD7, NEFL, EPHA4, DNM2, MGARP, AMIGO1, SPTA1, ITGA2, RNF6, CD200, RAB5A, KCNA6, DBN1, HCFC1, SOD1, NRCAM, PALLD, BSG, CPLX4, NDEL1, NRGN, RAB11A, SLC30A3, NEFM, DLG3, CD40, WDFY3, NRP1, DHX36, AP3M1, TOR1A, NRN1L, CNTNAP2, DAB2IP, ATP6V0D1, GSK3B, CANX, GRIK3, FKBP15, MAPK8IP1, SETX, AURKA, SLC17A8, KIF4A, ITGA4, STAT1, CDK5, ADGRL1, FEZ2, KIF5A, MAPT, DAGLA, DRD2, SPG7, ROBO1, HSP90AB1, NMU, MUL1, GDPD5, NCAM2, ACADM, SEPTIN4, ARHGAP4, SYT8, SNCB, CNR1, DCTN1, OMP, ADGRL3, SHANK2, CRHR2, FZD5, TNFRSF21, SYT13, HSPB1, NCS1, PTPRO, TRPV4, RAB21, BAG2, UCN, STX1B, VPS16, LRP2, DYRK1A, EEA1, ADAM10, ADCY9, SCN10A, GAD1, NAV1, KIF3A, ELK1, DTNBP1, BLOC1S4, EMB, LPAR3, BCR, ADORA1, FSCN3, GRIK5, CLDN5, NTNG2, CIB1, KIF1C, BDNF

Column: mmc2.xlsx-Dendritic_spine-gene
Caption: Supplementary Excel File 1
Genes (184): ARC, CDK5R1, ASIC2, PTEN, ARRB1, ATP6AP2, ASAP1, GRM3, ACTN2, MAPT, CYFIP1, SLA, PDE4B, BCR, ATP1A2, EPHA4, ADGRB1, PPP1R9A, ABR, ABHD17C, BAIAP2, CNIH2, CNN3, HPCA, KCNC3, PTK2B, STRN, RHOA, SLC1A1, HOMER1, KIF3B, RGS14, CRIPT, CTNND1, NRGN, NTRK2, ARFGEF2, LRRC4, ADAM10, ARHGAP44, PDLIM4, OPRD1, DNAJB1, GRIA2, APBA2, CDC42, ZNF804A, SLC8A2, PALM, DTNBP1, KCNN2, NEDD4, APBB1, SHANK2, APP, ARRB2, ARHGAP32, AKAP5, SLC8A1, GPER1, ARF4, TRPV1, CALB1, CRYAB, ABI2, FXR2, FCGR2B, GRIN1, ATP2B1, ARHGAP33, ITGA8, STRN4, PSMC2, CLSTN1, CD3E, DDN, P2RX3, SORCS2, DRD2, PRKACA, DLG4, NR1D1, SRGAP2, TIAM1, DOCK10, KCNA4, CPEB4, MT3, ZMYND8, RPH3A, SHISA8, DVL1, MYL7, ITGB1, MTMR2, DNM3, PPP1R9B, APBA3, IGF2BP1, FRMPD4, OPHN1, PPP1R1B, MPP2, DGKI, ADORA1, PPP1CC, NLGN1, SIPA1L1, DRD1, PRKAR2B, ABHD17A, KCND2, P2RX6, COMT, ABI3, PTK2, STX4, SYT11, NOS1, ITSN1, NGFR, CTTNBP2, KCNJ2, GRIA1, HAP1, PPP3CA, SYNPO, SYNDIG1, SHANK1, EEF2K, ITPKA, SEZ6, ATP2B2, USP50, GRIA3, FUS, PRRT2, ALS2, GRIN2A, GPM6A, GRID2, HIP1R, PALMD, ABHD17B, LAMA2, FBXO2, PPP1CA, P2RX4, SHISA7, RGS10, NEURL1, FARP1, TENM2, GIPC1, SLC8A3, KCND1, LZTS1, SHISA6, FXR1, SHANK3, CTTN, MAP1B, ANKS1B, OPRM1, CANX, CAMK2A, PTPRO, GRIA4, APBA1, LZTS3, KCND3, RAB8A, DAGLA, PPFIA2, SHISA9, DIP2A, SEPTIN11, TANC2, PSD, NTSR1, FMR1, RAC1, SRI, USP8

Column: mmc2.xlsx-Histone_H3-K4_methylation-gene
Caption: Supplementary Excel File 1
Genes (59): WDR82, CXXC1, SETD4, SNW1, RTF1, DNMT1, PIH1D1, GFI1, KMT2E, KMT2D, RLF, ARID4A, CTNNB1, SETD1A, SETD1B, KMT2C, MEN1, EHMT2, BRCA1, KMT2A, AUTS2, GATA3, H1-2, ZNF335, ASH1L, BEND3, TET3, MYB, PRMT6, MACROH2A1, TET2, PAGR1, ASH2L, KDM1A, BCOR, NELFE, GCG, SMAD4, DPY30, SKIC8, PAXIP1, PRDM7, KDM6A, PYGO2, DNMT3B, NNMT, OGT, PRDM9, WDR5B, DYDC2, SETD3, CTR9, WDR5, SETMAR, NELFA, KMT2B, DYDC1, CTCFL, RBBP5

Column: mmc2.xlsx-Postsynaptic_density-gene
Caption: Supplementary Excel File 1
Genes (330): SORCS2, DAGLA, PLCB4, SHISA9, CHRM1, PDE4B, CHRNA3, ABHD17C, GRID1, RPL14, RPL23, RPL8, PHB2, SCRIB, PRRT1, RPLP0, ARRB2, RPL18A, CRTC1, SEMA4C, MAPK8IP2, PRNP, MPDZ, PTK2B, DTNBP1, DRD2, SPOCK1, SLC30A1, SHANK2, SHANK1, PLEKHA5, LRP4, PRRT2, ADAM10, PICK1, LRRC7, NLGN4Y, IQSEC1, FBXO45, SH3GL1, GRIK5, LRFN5, ADD1, NOS1, CACNG5, PRKCZ, DRD3, HOMER1, DNAJB1, SORCS3, HOMER3, SHISA7, NCS1, DRP2, BCAS1, GIT1, LZTS3, PPP1R9A, DNM3, DCC, EPB41, ABI3, TMEM108, SH3GL3, MYD88, NCK2, LYN, GRIA1, SPTBN1, ADGRL1, NTRK2, RPS27, RGS14, STRN, ZDHHC2, ADD3, GRIN3A, DCLK1, PSD3, CLSTN2, ARHGAP44, RAB8A, BAIAP2, P2RY1, AKAP5, RPS19, P2RX6, ATP7A, SYN2, CLSTN1, ARF1, ADGRB1, CNN3, CACNG7, EFNB3, CPEB3, BSN, RPL30, GRIN2A, RPS14, ARC, SYNPO, LRRTM4, RPS3, RPS25, CDK5R1, ADORA1, GOPC, TSC2, PJA2, LIN7A, TSC1, PTCH1, KCNH1, FXR1, DBN1, GPHN, ANKS1B, GRM3, SLC8A2, ATP1A1, NLGN4X, RPL6, NETO2, GRID2, CHMP2B, ADRA2C, GRIP2, MAP1B, DLGAP2, BCL11A, PPP1R9B, HOMER2, MAPK1, CACNG8, NRGN, EIF3A, DLG1, PTPRO, CTNND2, MT-ND2, GRIN2C, PTPRS, DNM2, CAMK2N1, ACTR2, SIPA1L1, DLGAP3, CAPZB, CTNNB1, PRKCG, ATP2B2, CDH2, ABI1, PRR7, SLC16A3, LRRTM2, AKAP9, GRIN2D, DNAJC6, TIAM1, CNIH2, PAK3, EPHA4, CLSTN3, SRGAP2, INSYN1, NEFH, CPEB4, SLITRK3, SYT11, NECTIN3, ADORA2A, RPL12, GRIP1, DMTN, ADCY1, DGKZ, SHISA8, BNIP3, PRR12, STAT3, RTN4, RPS18, LIN7B, PKP4, RUSC1, EEF2K, GRIA2, DTNB, EPS8, NSMF, ALS2, FABP5, GRIN1, ARHGEF2, PAK2, IGSF11, CRYAB, LRFN3, KCND1, GAP43, GNG3, NLGN1, BMPR2, USP50, KPNA1, BAALC, DBNL, NPTN, BCR, ARHGAP32, DLG4, CACNG2, TAMALIN, ERBB4, SYNJ2BP, SYN3, SHANK3, SLC8A1, PSD, SAMD14, CPEB1, CACNA1C, DLG3, SYN1, SOS1, RPL10A, SRCIN1, FMR1, SHISA6, DLG5, NSF, DLG2, HNRNPA3, HNRNPH2, PRKN, STX1A, MTMR2, CACNG4, GSG1L, SLC6A9, KCND3, LRP8, ITPR1, LRFN2, LRFN4, GRM1, FYN, CDK5, RPL38, PLPPR4, LIN7C, USP8, MT3, PDLIM5, CABP1, MPP2, MINK1, SH2D5, FXR2, DVL1, ADGRA1, TANC1, KLHL17, RGS7BP, PDPK1, TNIK, ZDHHC15, ABHD17B, SLC8A3, MAGI2, LRRC4C, INPP4A, LRRC4, DGKI, NGFR, PALM, ADCY8, CTNND1, SEMA4F, ARRB1, LZTS1, NETO1, DLGAP1, LRFN1, SYNGAP1, DYNLL2, LRRC4B, PCLO, ITGA8, GRIN2B, DISC1, CACNG3, SRC, OPRD1, CAMK2A, ABHD17A, LRRTM3, RGS9, ADAM22, ARHGEF9, ADD2, HIP1R, KCND2, CDKL5, RHEB, MIB1, NEURL1, RNF112, ACTN2, CNKSR2, RPS13, P2RX4, RPL7, CRIPT, EPHA7, INSYN2A, IQSEC3, CAP2, CAMK1, GRM5, SLITRK1, SYNDIG1, DAB1, GPER1, SIGMAR1, SHARPIN, IGSF9B, DROSHA

Column: mmc2.xlsx-Postsynaptic_membrane-gene
Caption: Supplementary Excel File 1
Genes (284): PLPPR4, GRIN3A, NETO1, FLRT3, DNAJA3, IGSF21, GABRE, GRIK3, CACNG3, DRD4, FXYD6, SLITRK3, HTR2A, SLC6A6, HTR3A, GABRR2, NPTN, GRM7, GRIN2B, GABRB1, CDH10, CNTN2, TRAPPC4, SLC6A4, NECTIN3, DMD, CHRM5, GRID2, P2RX6, CBLN1, HRH4, COMT, CHRNB1, CHRFAM7A, ACTN2, CHRM1, GRIK4, GRM5, ABHD17C, GRIA2, SLC8A1, DGKB, CDH2, ADAM22, PTPRS, ARRB2, PRRT1, UTRN, DBNL, ERBB4, KCND2, TENM2, CHRNE, GABRB3, GLRA3, RPH3A, RAPSN, ANK1, KCNB1, DRD2, DBN1, GRIP2, TAMALIN, SLC8A3, DNM2, NLGN1, ADCY1, MUSK, PTEN, FBXO45, LRRC4B, NSG1, EPHA7, DLG4, SHISA6, GABBR1, LRRC4, OPRD1, NRGN, CHRNA5, CHRND, DDN, ATP6AP2, IGSF9B, SLC6A1, LRRTM1, STRN, LRRTM4, GSG1L, SEMA4F, PCDH8, ADORA2A, CHRNB2, APBB1, CHRM3, CHRM2, CNKSR2, SYNE1, ADORA1, PTPRO, SSPN, SORCS3, GABRA1, TIAM1, SHANK3, ANK3, GABRR3, CNTN1, CACNG7, LRFN4, SHISA8, LRFN5, CHRM4, KCND1, GRIN2A, RGS7BP, CNIH2, GRID1, ANXA9, EPHA4, AKAP9, DAG1, GABRR1, DCC, SORCS2, DRD3, LIN7A, GRIN3B, NLGN2, PDLIM4, EFNB3, ADGRL2, FAIM2, CACNG5, GRIN1, CHRNA9, GABRA4, SHANK1, SYAP1, DRD1, HRH3, NRP1, GABBR2, GRM1, ADRB1, KCNC2, LRFN3, CACNG8, KCTD8, CHRNA10, CACNG4, SNTA1, ANK2, GRM3, HTR5A, CNIH3, LRRTM2, GABRA2, ABHD17B, GABRP, SLC30A1, HSPA8, CTNNB1, PICALM, GLRA1, HIP1, MAGEE1, SHC4, ABHD6, SHISA9, KCNA1, LZTS1, DTNBP1, GRIN2C, KCNC1, ARC, PRRT2, COL13A1, GRIP1, CACNA1C, ARRB1, GRID2IP, GABRA3, GRIN2D, GABRQ, KCTD12, GRIA1, GABRG3, EPHB2, GABRA5, SRGAP2, CANX, ATAD1, RGS9, LRFN1, SLITRK2, PCDH17, P2RY1, HTR3B, LRRC4C, KCTD16, NRP2, GLRA2, TRPV1, CHRNA7, CHRNA2, SLC16A3, ITGB3, PRR7, OPRM1, FARP1, SYNDIG1, CHRNA1, P2RX1, KPNA2, LHFPL4, LIN7B, TMUB1, GRIA4, KCNJ4, CSPG5, CHRNG, LRRTM3, SEMA4C, CLSTN2, DLG2, SLC6A3, FMR1, OPRK1, GABRA6, KCNMA1, GRIK5, IL1RAPL1, LRFN2, GLRB, DAGLB, ADRA1A, DNM3, NLGN4X, LIN7C, CHRNB3, CLSTN1, GRIK1, CDH9, GABRG1, SCRIB, ADRA2C, GRM2, NLGN4Y, SLC6A11, CHRNA3, SIGMAR1, GRIA3, SLC6A9, SHISA7, DAGLA, GRIK2, KCNC3, GABRB2, NTRK3, CHRNA4, SHANK2, GPHN, DLG1, KCND3, CRKL, NLGN3, SLITRK1, DRD5, CHRNA6, GABRD, ACP4, ABHD17A, ADAM10, KCNH1, CACNG2, F2R, GABRG2, CHRNB4, CLSTN3, KCNA3, ZC4H2, SYNJ2BP, ATP2B2
